Source: Rummagene, which extracts columns of genes from supplementary tables. Genes are given as human symbols even where the study used another organism, and not in the table's order.

Genes (65): ALKBH2, AP3D1, APBA3, ART1, ATG4B, BCL11B, BEX2, BHLHE23, C1GALT1, CACNA2D1, CACTIN, CD248, CD6, CDC42EP5, CEACAM7, CEP131, CHCHD6, CHRM1, CIAO1, CYGB, DNAH10, ESR1, EVL, FARS2, FBXO32, FBXW8, GTF2I, HECA, HMG20B, IL32, IP6K1, ITGB1, KCTD19, KRTAP2-4, MAP1S, MAST3, MEAK7, NOL10, PCED1B, PLAG1, PRPF39, PRR36, RAB11FIP3, RASA4, RBM6, RPUSD3, SCGB2B2, SEMA4C, SORBS3, TBC1D31, TBL1XR1, TESPA1, THEMIS, TMEM151B, TPCN1, UBQLNL, UBXN2A, UHMK1, UPF2, URB2, UTRN, WFS1, ZFC3H1, ZNF32, ZNF500
Column: 12940_2017_264_MOESM1_ESM.docx-1-Gene_symbol

Genes (17): CDC42EP5, EXOG, HSP90AB1, KLHL34, PRR36, RBM20, ROBO2, RTL10, SBDS, SLC25A19, SMYD3, ST13, THEM4, TSPYL2, ZBTB1, ZBTB45, ZNF404
Column: 12940_2017_264_MOESM1_ESM.docx-2-Gene_symbol

Genes (48): ANKRD44, APBB2, ARMC8, ATF4, ATP6AP2, C1GALT1, CACTIN, CHD9, CNTNAP1, DOCK3, DRAP1, E4F1, EDRF1, EIF1, GUF1, HAMP, HIC1, HMG20B, IL2RG, IL6ST, KCTD19, KDM5D, KRT7, KRTAP1-3, KRTAP2-4, LARP1, MAP1S, MBD1, NBPF9, NUTM2D, PBRM1, PCSK1N, PFKL, PRR36, RPS25, SFTPA2, SRSF1, SRSF11, TGFA, TMEM151B, TOMM20L, TSHB, TSPAN11, UBE2K, UTRN, VPS13C, ZNF205, ZNF771
Column: 12940_2017_264_MOESM1_ESM.docx-3-Gene_symbol

Genes (14): ADAM11, ASTN2, AVL9, CDC16, ITGB1, MRPS2, MRPS25, NRG4, POTEF, SRSF6, THOP1, TNP2, TRIM61, ZNF404
Column: 12940_2017_264_MOESM1_ESM.docx-4-Gene_symbol

Paper: PMC5458481
